Paper: PMC10811328 (part 2 of 2)
Source: Rummagene, which extracts columns of genes from supplementary tables. Genes are given as human symbols even where the study used another organism, and not in the table's order.

Column: 41467_2023_42405_MOESM4_ESM.xlsx-Supplementary_Data_16-Unnamed_2
Genes (393): AADAC, ABCA2, ABCC6, ACAA2, ACCS, ACE, ACOT1, ACP6, ACSL5, ACTR8, ADAM19, ADAP1, ADARB2, ADAT1, AGA, AGAP6, AGMAT, AHI1, AJM1, ANAPC4, ANKDD1B, ANKLE2, ANKRD18A, ANKRD54, ARHGAP8, ARHGEF35, ARHGEF5, ARL17A, ARPC5, ASB16, ASXL3, ATF7IP2, ATG4B, ATP2A3, ATP2C2, AXDND1, BICDL2, BKGD, BTN3A1, BTN3A2, BTNL3, BTNL8, BTNL9, C1GALT1, C1QTNF4, CAPN8, CARNS1, CASP8, CATSPER2, CBLN3, CCDC122, CCDC125, CCDC134, CCDC183, CCDC32, CCDC82, CCDC9B, CD8B, CDA, CDC16, CDRT15, CDSN, CEACAM18, CEACAM19, CENPK, CEP192, CEP57, CFAP144, CHD1L, CIB1, CLHC1, CMIP, CNIH4, CNN3, COPB1, CPLANE2, CPNE8, CSGALNACT2, CTSS, CYB561, CYP4F11, CYREN, D2HGDH, DCTN5, DDT, DDTL, DDX55, DLG5, DNAAF5, DNAJC15, DNAJC22, DRAM2, DRC8, DUSP18, DYNC1I2, DYNC2I1, ECHDC3, EFCAB13, EFNA1, EIF2AK4, ELP5, ENC1, ENOSF1, EPHX2, ERAP1, ERAP2, ERCC3, EXOC3, F11R, FAAH, FABP2, FAM120AOS, FAM194C, FAM53A, FAT2, FBP1, FBXW8, FCGRT, FHL3, FLCN, FN3K, FPGT, FUT2, FUT6, GAA, GABRR2, GAL3ST2, GBA2, GBP3, GCFC2, GEN1, GET1, GGT7, GLIPR1L2, GNPDA2, GPR17, GPR35, GSTM4, GSTT2, GSTT2B, GTF2H2, H6PD, HAAO, HAUS4, HDDC2, HEPHL1, HK2, HLA-DOB, HLA-DQA1, HLA-DQA2, HLA-DQB1, HLA-DQB2, HLA-DRB1, HLA-DRB5, HMGN4, HPS1, HSD17B13, HSDL2, ICA1, ID2, IFNGR2, IFRD1, IGHMBP2, IL20RA, IMP4, INPP1, INPP5B, INTS1, KANSL1, KCNS3, KIAA0753, KLKB1, KNOP1, L3MBTL3, LACC1, LARS1, LCN15, LDLRAP1, LEFTY1, LEKR1, LGALS8, LIPA, LIPM, LMF1, LONP1, LRGUK, LRRC37A, LRRC37A2, LRRC75A, LRRIQ3, LSG1, LSM7, LYSMD4, MAPDA, MARK3, MASTL, MCOLN2, METTL21A, METTL27, MGLL, MICA, MIF, MIX23, MLXIP, MPPE1, MPZL3, MRE11, MRI1, MROH7, MRPL21, MS4A12, MTFR1L, MTG1, MTHFSD, MTRF1L, MXRA7, NBPF3, NCKIPSD, NDUFS5, NELFCD, NMRK1, NOXA1, NPDC1, NSUN2, NT5C3A, NT5DC2, NT5DC3, NUP85, OR2A7, OSBPL5, OXER1, PANK1, PARP9, PAX8, PCMTD1, PCSK4, PDE4C, PDZD8, PHPT1, PILRB, PKDREJ, PLAAT3, PLEC, PLSCR2, POC5, POGLUT1, POLR1B, PON2, POU5F1, PPIL3, PPWD1, PRKAR1B, PRR4, PRR5L, PRSS23, PSMD13, PSMD5, PSORS1C1, PSORS1C2, PTGR2, PYROXD1, PYROXD2, QDPR, RAB17, RAB29, RAB5C, RABL6, RAD54L, RBL2, REELD1, RESF1, RGS12, RGS6, RHCE, RHD, RHOD, RNASET2, RNF157, RNPEP, RRP15, RRP7A, RUBCNL, RUFY3, SAXO2, SCO1, SENP7, SEPTIN2, SERINC2, SERINC5, SERPINB9, SETD9, SFMBT1, SFXN4, SH3YL1, SHMT1, SIGLEC14, SIRAL2, SLC13A4, SLC1A1, SLC22A3, SLC22A5, SLC35C1, SLC35E2B, SLC41A1, SLC44A5, SLC60A2, SLFN5, SLX1A, SMIM24, SNAP29, SNX13, SPATA32, SPATA33, SPATC1L, SPG7, SRA1, SRI, STMP1, STX2, SUCLA2, SULT1C3, TACC3, TAF1A, TAF1B, TAPBPL, TARS1, TCF21, TCP11L1, TCP11L2, THEM4, THEMIS2, TM7SF3, TMC5, TMEM141, TMEM171, TMEM245, TMEM44, TMTC4, TNNI1, TOR1B, TPCN1, TPGS2, TPSD1, TRAP1, TRIM23, TRIM4, TRIO, TROAP, TRPV3, TTC19, TTC3, UAP1L1, UBASH3A, UGT2B15, UVSSA, VSIG8, WARS1, WARS2, WDR1, WDR27, WDR6, WFDC3, WHAMM, WSB1, XKR9, XPC, XRRA1, YBEY, ZC3H3, ZFP57, ZNF100, ZNF208, ZNF215, ZNF223, ZNF266, ZNF273, ZNF283, ZNF302, ZNF320, ZNF334, ZNF417, ZNF496, ZNF502, ZNF514, ZNF554, ZNF587, ZNF589, ZNF718, ZNF738, ZNF764, ZNF880, ZNF90, ZNG1A

Column: 41467_2023_42405_MOESM6_ESM.xlsx-Figure_4a-Figure_4a; 41467_2023_42405_MOESM6_ESM.xlsx-Supplementary_Figure_9-Supplementary_Figure_9
Genes (167): AFF1, ARID3A, ARNT, ATF1, ATF2, ATF3, ATF4, ATF7, BACH1, BCL11A, BCL3, BCLAF1, BHLHE40, CBFA2T2, CBFA2T3, CBFB, CEBPB, CLOCK, CREB1, CREB3L1, CREBBP, CREM, CTBP1, CTCF, CTCFL, DACH1, E2F1, E2F4, E2F6, E2F7, E2F8, E4F1, EBF1, ELF1, ELF4, ELK1, ELK4, EP300, ESRRA, ETS1, ETV4, ETV6, EZH2, FOS, FOSL1, FOSL2, FOXA1, FOXA2, FOXK2, FOXM1, FOXP1, GABPA, GABPB1, GATA3, GATA4, GMEB1, GTF2B, HCFC1, HDAC2, HDAC3, HDAC6, HES1, HMGN3, HNF1A, HNF4A, HNF4G, HSF1, IKZF1, IKZF2, IRF2, IRF3, IRF4, IRF5, JUN, KDM1A, KDM5A, KDM5B, KLF5, LEF1, MAFF, MAFK, MEF2A, MEF2B, MGA, MNT, MYBL2, MYC, NEUROD1, NFATC1, NFATC3, NFE2L2, NFIB, NFIC, NFXL1, NR0B1, NR2C1, NR2C2, NR2F1, NR2F2, NR2F6, NR3C1, PAX8, PHB2, PKNOX1, POU2F2, POU5F1, RB1, RELB, REST, RFX5, RNF2, RUNX1, RUNX3, RXRA, SETDB1, SIN3A, SIX4, SIX5, SMAD5, SMARCA4, SMARCB1, SOX13, SOX6, SP1, SP2, SP4, SPI1, SREBF1, SREBF2, STAT1, STAT3, STAT5A, TAF1, TAF7, TARDBP, TBP, TBX21, TBX3, TCF3, TCF7, TCF7L2, TEAD4, THAP1, THRA, TRIM22, TRIM28, USF1, USF2, YBX1, YBX3, ZBED1, ZBTB33, ZBTB7A, ZBTB7B, ZC3H11A, ZEB1, ZHX1, ZHX2, ZKSCAN1, ZNF207, ZNF217, ZNF24, ZNF274, ZNF444, ZNF639, ZSCAN29, ZZZ3

Column: 41467_2023_42405_MOESM6_ESM.xlsx-Figure_4b-Figure_4b; 41467_2023_42405_MOESM6_ESM.xlsx-Supplementary_Figure_10-Supplementary_Figure_10
Genes (158): AFF1, ARID3A, ARNT, ATF1, ATF2, ATF3, ATF4, ATF7, BACH1, BATF, BCL11A, BCL3, BCLAF1, BHLHE40, CBFA2T2, CBFA2T3, CBFB, CEBPB, CLOCK, CREB1, CREB3L1, CREM, CTBP1, CTCF, CTCFL, DACH1, E2F1, E2F4, E2F6, E2F7, E2F8, E4F1, EBF1, ELF1, ELF4, ELK1, ELK4, EP300, ESRRA, ETS1, ETV4, ETV6, FOS, FOSL1, FOSL2, FOXA2, FOXK2, FOXM1, GABPA, GABPB1, GATA3, GATA4, GMEB1, GTF2B, HCFC1, HDAC2, HDAC3, HDAC6, HES1, HMGN3, HNF1A, HNF4A, HNF4G, HSF1, IKZF1, IKZF2, IRF2, IRF3, IRF4, JUN, KDM1A, KDM5A, KDM5B, KLF5, LEF1, MEF2A, MEF2B, MEF2C, MGA, MNT, MYBL2, MYC, NEUROD1, NFATC1, NFATC3, NFIB, NFIC, NFXL1, NR0B1, NR2C1, NR2C2, NR2F1, NR2F2, NR2F6, NR3C1, PAX8, PHB2, PKNOX1, POU2F2, POU5F1, RB1, RELB, REST, RFX5, RNF2, RUNX1, RUNX3, RXRA, SIN3A, SIX5, SMAD5, SMARCA4, SMARCB1, SOX13, SOX6, SP1, SP2, SP4, SPI1, SREBF1, SREBF2, STAT1, STAT5A, TAF1, TAF7, TARDBP, TBP, TBX21, TBX3, TCF3, TCF7, TCF7L2, TEAD4, THAP1, THRA, TRIM22, TRIM28, USF1, USF2, YBX1, YBX3, ZBED1, ZBTB33, ZBTB7A, ZBTB7B, ZC3H11A, ZEB1, ZHX1, ZHX2, ZKSCAN1, ZNF207, ZNF217, ZNF24, ZNF274, ZNF444, ZNF639, ZSCAN29, ZZZ3

Column: 41467_2023_42405_MOESM6_ESM.xlsx-Supplementary_Figure_8b-Suppelementary_Figure_8b
Genes (1023): A2M, AARS2, ABCC4, ABCC5, ABCC6, ABCF1, ABCF2, ABHD15, ABHD4, ABL2, ABLIM2, ACADSB, ACAT2, ACCS, ACOT1, ACOT13, ACRV1, ACSM4, ACTL8, ACTR1B, ADAM17, ADAM9, ADARB2, ADCK2, ADCY3, ADCY6, ADCYAP1, ADGRA3, ADGRL2, ADGRV1, ADH1A, ADH4, ADK, ADRB2, ADSS1, ADTRP, AFAP1, AFAP1L2, AGA, AGAP4, AGPAT3, AGPAT4, AGR2, AGRN, AHI1, AIFM3, AK3, AK4, AKAP3, AKIRIN1, AKR1C2, AKT1S1, ALDH1B1, ALDH3A1, ALDH3A2, ALDH7A1, ALDH9A1, ALDOC, ALPG, ANK1, ANKMY2, ANKRD13B, ANKRD27, ANKRD50, ANKRD54, ANO1, ANO10, ANXA6, ANXA7, AP2A1, AP3B1, AP4S1, APBA2, APOBEC3F, APOL4, ARHGAP8, ARHGEF28, ARHGEF35, ARHGEF40, ARHGEF5, ARHGEF7, ARIH2, ARL14, ARL16, ARL3, ARL5B, ARPIN, ARRDC2, ARSA, ASAH2B, ASNSD1, ASTE1, ASXL3, ATF7-NPFF, ATG10, ATG4B, ATP13A4, ATP8B1, B3GALT5, B4GALNT4, B4GALT1, BAIAP2L2, BARX1, BCAN, BCL2L11, BCO2, BEGAIN, BHMT2, BLNK, BRICD5, BRINP3, BSPRY, BST1, BTN2A1, C11orf21, C16orf96, C17orf114, C19orf33, C1orf198, C1orf21, C1orf226, C1orf50, C1orf54, C2CD2, C2orf72, C7orf57, C8G, C8orf58, C9orf40, CA2, CABCOCO1, CACNB2, CADM2, CALB2, CALCOCO2, CAMK2A, CAPG, CARD16, CARD8, CARMIL3, CARNS1, CASR, CATSPERG, CBLN3, CBR1, CBX1, CCDC107, CCDC121, CCDC122, CCDC137, CCDC18, CCDC192, CCDC25, CCDC3, CCDC30, CCDC60, CCDC61, CCDC68, CCDC74A, CCDC78, CCDC82, CCDC90B, CCDC92, CCHCR1, CCL24, CCNG2, CCNT2, CCNY, CCRL2, CCSAP, CD1D, CD276, CD33, CD59, CDADC1, CDC25B, CDC42SE1, CDH15, CDH17, CDKN2AIP, CEACAM4, CELSR2, CENPP, CEP63, CERK, CERS5, CETP, CFAP43, CHD7, CHKB, CHL1, CHN1, CHRNA1, CHSY3, CIDEA, CISD1, CKAP2, CLBA1, CLCA2, CLCN7, CLCNKA, CLCNKB, CLDN1, CLEC4G, CLHC1, CLK4, CLN3, CLN5, CLPTM1L, CMIP, CMPK1, CNNM2, CNNM4, COA1, COG2, COL17A1, COL19A1, COL9A1, COMMD7, COMT, COX19, CPA5, CPAMD8, CPE, CPLX1, CPPED1, CPXM2, CRB1, CRMP1, CROCC2, CRYBB3, CS, CSTL1, CTSL, CWH43, CYB5R2, CYBRD1, CYP2W1, CYP4F11, CYP4F12, CYP4F2, CYP4F22, CYP8B1, CYTL1, DAO, DBF4B, DBNDD2, DCHS2, DCT, DCTN5, DEGS2, DELE1, DENND11, DENND4B, DEPDC7, DGCR2, DGCR6, DHODH, DHRS1, DHRS7C, DHX57, DIP2A, DIRAS2, DISP2, DLX5, DMRT2, DNAAF2, DNAAF3, DNAH3, DNAH5, DNAJA4, DNAJC18, DNAJC21, DNAJC4, DNASE2, DRC4, DRD2, DTX4, DUS2, DUSP18, DYNLT5, EBF4, ECI2, EDIL3, EEF1G, EFCAB13, EFCAB14, EFR3B, EIF2A, EIF3J, EIF4E2, EIF5A, ELF1, ELOVL2, ELP3, ELP6, EMC8, EMP1, ENAM, ENPP4, ENTPD8, ENTREP1, EPB41L3, EPHB1, EPHX1, EPHX4, ERBB4, ESPL1, ETS2, EVI5, EXOC2, EXOSC6, EXTL1, FAABTP, FAM117A, FAM162A, FAM163B, FAM171A1, FAM171B, FAM76A, FAM89A, FANCG, FAS, FASTKD1, FBLL1, FBN3, FBXL20, FCGR3B, FER1L6, FKBP2, FLCN, FLOT2, FLT3, FLVCR2, FLYWCH1, FN3K, FNDC1, FNDC5, FNIP2, FOXJ3, FOXK2, FRA10AC1, FRRS1, FSCN3, FUT4, GALNT1, GAREM2, GASK1A, GCDH, GCNT1, GFPT1, GFRA2, GGH, GGT1, GIMAP1, GJB4, GLDC, GLDN, GNAQ, GNB1, GNE, GNG12, GNG4, GNPTAB, GOLGA1, GOLGA6L4, GP1BA, GPA33, GPER1, GPR157, GPR17, GPR35, GRIA1, GRID1, GRIK4, GRIN2B, GRIN2C, GRWD1, GSDMA, GSDMB, GSTM5, GSTO1, GTF2H2C, GTF2H4, GTF3C6, GUCY2C, H3-3A, H4C8, H6PD, HAAO, HAGHL, HAS3, HBS1L, HEATR4, HEPHL1, HERPUD2, HFM1, HHATL, HIGD1A, HK1, HLF, HMGCL, HNRNPA0, HOXA7, HOXB2, HPGDS, HRAS, HRNR, HS3ST6, HS6ST3, HSBP1L1, HSD17B12, HSD3B7, HSPA12A, HSPBAP1, HSPG2, ICOSLG, ID2, IFI27, IFI27L2, IFT27, IFT38, IFT57, IGFLR1, IGFN1, IGSF5, IL11RA, IL20RA, IL23R, INPP4B, INSYN1, INSYN2A, IPO4, IRAK2, ISL2, ITGAD, ITGB5, ITIH2, ITM2B, ITSN1, IVD, JAKMIP2, JMJD4, JPH1, JSRP1, KANK1, KCNA6, KCNK15, KHDRBS2, KIAA0319, KIAA0513, KIAA1143, KIAA2012, KIF2A, KIF6, KL, KLC1, KLHDC1, KLHDC4, KLHDC7A, KLRC1, KLRD1, KRT18, KRT24, KRT6B, KRT8, KRT9, LACTB, LAMP5, LDAH, LEAP2, LFNG, LGALS8, LGSN, LHPP, LIAS, LIAT1, LIF, LILRB3, LIMK2, LINS1, LIPM, LMAN1, LOC102725191, LPAR1, LPIN2, LRGUK, LRP1, LRP1B, LRRC10B, LRRC37A, LRRC3B, LRRC75A, LRRIQ4, LRRTM4, LRWD1, LSM14A, LTK, LY6G5C, LY6H, LY6K, LY75, LYRM1, LYRM4, LZTR1, LZTS3, MACIR, MAEA, MAN1A1, MAN1A2, MANBA, MAP3K10, MAP3K20, MAPK10, MARCHF3, MARK1, MATN3, MB21D2, MBLAC1, MBP, MCCC1, MCM4, MDGA1, MED10, MED22, MED7, MEIOB, METRN, METRNL, METTL15, MFSD2A, MGME1, MGST3, MICA, MIP, MLIP, MLST8, MLYCD, MMP8, MMUT, MOB3C, MOBP, MORC2, MOXD1, MPG, MPP2, MROH2A, MROH6, MRS2, MS4A8, MSH3, MTARC1, MTF1, MTFMT, MTHFS, MTHFSD, MTMR9, MTSS1, MUC1, MUC3A, MXD3, MYADML2, MYH13, MYH7B, MYLK2, MYLK4, MYO5C, MYO6, MYOZ1, MYOZ3, NAAA, NADSYN1, NAGK, NANOS1, NAPEPLD, NAPG, NCALD, NCEH1, NDUFA3, NDUFAF1, NDUFV3, NECTIN3, NEIL2, NEK8, NFATC2IP, NHSL1, NID1, NIPAL1, NIT1, NKX6-3, NME5, NME6, NMRAL1, NMRK1, NMT1, NOM1, NOS1AP, NOSTRIN, NPAT, NPHP4, NPIPA1, NPIPA5, NR1I2, NRCAM, NRGN, NRXN2, NT5C, NT5E, NT5M, NTPCR, NUP43, NUTM1, NXPE4, OCIAD2, OGDH, OMA1, OPN3, OR2A7, OR51E1, OSBP2, OSBPL1A, OSBPL8, OTOF, OTOGL, P2RX2, P2RX6, P2RY14, PADI1, PADI2, PAEP, PAMR1, PAPSS1, PAWR, PCDHA4, PCSK2, PDE7B, PDE8B, PDIK1L, PDZD8, PEX11A, PF4V1, PFKM, PGAP4, PGBD4, PGCKA1, PGPEP1, PHACTR2, PHYH, PI3, PIERCE1, PIERCE2, PIEZO1, PIGB, PIK3R4, PILRB, PITPNM3, PJA2, PLAUR, PLCD1, PLD4, PLPP2, PLPPR4, PNMA2, PNPT1, POGLUT3, POLR2I, POLR3G, POLR3K, POMC, PON1, PPHLN1, PPIL3, PPM1L, PRDM12, PRELID3A, PRKAA2, PRLR, PRMT2, PRMT6, PROC, PRODH, PROM1, PRPF19, PRPF4, PRXL2A, PSMC2, PSME4, PSMF1, PSMG1, PSMG3, PTER, PTGDR, PTPN12, PXDNL, PYGB, QRFPR, QTGAL, RAB17, RAB3D, RAD51C, RAI14, RALGPS1, RARRES2, RASEF, RASGRP3, RBM7, RCAN1, RCHY1, RCOR1, REELD1, REP15, REXO2, REXO5, RFC4, RFT1, RGPD5, RGPD8, RGS3, RHOQ, RHPN1, RILPL2, RIOK2, RIPOR2, RNASE7, RNASET2, RNF130, RNF144A, RNF214, RNF223, RNF8, RNLS, ROBO3, ROS1, RPL10L, RPL17-C18orf32, RPLP2, RPS18, RPS19, RPS26, RPS28, RPS6KL1, RRAGA, RRN3, RSRP1, RTEL1, RUVBL2, RWDD3, S100B, SACK1B, SACK1E, SACK1F, SACM1L, SAMD3, SAP18, SAP30L, SARAF, SAT2, SAXO2, SCARB1, SCFD1, SCGB2A1, SCHIP1, SCIN, SCN9A, SDC1, SEC23A, SEPTIN2, SEPTIN7, SEPTIN8, SERF1A, SERPINA11, SERPINA6, SERPINB5, SERPINB9, SETD4, SEZ6L, SFXN5, SGCD, SGIP1, SGPL1, SH3BGR, SH3BP5, SHB, SIAH3, SIN3B, SKA1, SKOR1, SLAMF9, SLC16A14, SLC16A4, SLC16A8, SLC16A9, SLC17A5, SLC19A3, SLC1A1, SLC20A2, SLC24A2, SLC25A11, SLC26A1, SLC35B4, SLC35D4, SLC35F2, SLC37A1, SLC39A13, SLC52A1, SLC5A11, SLC5A7, SLC60A2, SLC66A2, SLC67A1, SLC68A1, SLC6A1, SLC6A7, SLC6A9, SLC9A5, SLCO1B3-SLCO1B7, SLCO4C1, SMARCAL1, SMIM32, SMYD4, SNAP23, SNTG2, SNX4, SOWAHB, SP1, SPAAR, SPAG8, SPATA33, SPATC1, SPATC1L, SPHKAP, SPINK1, SPINK2, SPTLC3, SPTSSA, SPTSSB, SRSF7, SS18, SSBP3, SSPN, SSTR2, ST6GALNAC2, ST6GALNAC3, ST7L, STAMBPL1, STK25, STMP1, STPG4, STRA6, STX2, STXBP3, STYXL1, SULT1A4, SULT1C2, SUMF1, SUPT3H, SVOP, SVOPL, SYCE3, SYNJ2, SYT13, TACR2, TAF1B, TAF1C, TAF4B, TAGLN3, TBC1D22A, TBC1D23, TBCA, TBP, TBX15, TCP1, TCP11L2, TCTN1, TDRD6, TDRP, TEC, TELO2, TENT5A, TEX264, TFIP11, TG, TGS1, THEM5, THSD7B, THUMPD3, TIFA, TIGD6, TIMM10, TIMP4, TIPE3, TIRAP, TLCD2, TLCD4, TLE5, TMCC3, TMEFF2, TMEM123, TMEM132A, TMEM132B, TMEM132E, TMEM165, TMEM170A, TMEM171, TMEM218, TMEM229B, TMEM45A, TMEM65, TMEM68, TMIGD1, TMPRSS6, TMPRSS9, TMTC4, TNFRSF11B, TNKS2, TNRC6A, TNS2, TNS4, TOM1L2, TOP1MT, TPD52L1, TPO, TPRA1, TRAF3, TRIM24, TRIM38, TRIM4, TRIM62, TRIM73, TRIM9, TRPM4, TRPT1, TSTD1, TTC13, TTC39B, TTLL6, TULP1, TUT4, TXLNB, TYW3, U2AF1L4, UACA, UBE2E3, UBE2Z, UBL3, UBXN2B, UGGT2, UGP2, UGT1A6, UGT2A3, UGT2B15, UIMC1, ULBP2, UPF3A, UPP1, URAD, UROS, USP10, UTP25, VAMP1, VAT1L, VPS13A, VSIG2, VSTM4, VWA2, VWA5A, VWDE, VXN, WASHC2C, WASL, WDR17, WDR72, WDR81, WDR93, WFDC12, WHAMM, WHRN, WLS, YEATS4, YJEFN3, ZC3H12A, ZDHHC14, ZDHHC20, ZDHHC7, ZFP30, ZFYVE28, ZG16, ZKSCAN7, ZNF155, ZNF205, ZNF208, ZNF223, ZNF233, ZNF239, ZNF257, ZNF282, ZNF318, ZNF320, ZNF33B, ZNF34, ZNF35, ZNF366, ZNF417, ZNF429, ZNF439, ZNF44, ZNF468, ZNF514, ZNF559, ZNF561, ZNF567, ZNF578, ZNF587, ZNF622, ZNF669, ZNF675, ZNF676, ZNF718, ZNF764, ZNF774, ZP3, ZSCAN16, ZSCAN9

Column: 41467_2023_42405_MOESM6_ESM.xlsx-Supplementary_Figure_8d-Supplementary_Figure_8d
Genes (449): ABCF1, ABCF2, ABHD15, ABHD4, ABL2, ABLIM2, ACADSB, ACOT13, ADAM17, ADAM9, ADARB2, ADCK2, ADCY3, ADCY6, ADGRA3, ADGRV1, ADH1A, ADH4, ADK, ADRB2, ADSS1, ADTRP, AGA, AGAP4, AGPAT3, AGRN, AIFM3, AK3, AK4, AKAP3, AKIRIN1, AKT1S1, ALDH1B1, ALDH3A1, ALDH9A1, ALDOC, ANK1, ANKRD54, ANXA7, APOBEC3F, APOL4, ARHGEF28, ARHGEF40, ARL14, ARL3, ARL5B, ASNSD1, ASTE1, B4GALNT4, BAIAP2L2, BCAN, BCO2, BEGAIN, BRICD5, BSPRY, BST1, BTN2A1, C11orf21, C16orf96, C17orf114, C19orf33, C1orf21, C1orf226, C1orf50, C2CD2, C2orf72, C8orf58, CABCOCO1, CACNB2, CALB2, CAMK2A, CAPG, CARMIL3, CARNS1, CATSPERG, CBLN3, CBR1, CCDC107, CCDC122, CCDC137, CCDC25, CCDC60, CCDC61, CCDC78, CCHCR1, CCSAP, CD1D, CD276, CD59, CDADC1, CDC25B, CELSR2, CERK, CERS5, CETP, CHKB, CHN1, CISD1, CKAP2, CLBA1, CLCNKA, CLCNKB, CLDN1, CLEC4G, CLHC1, CLPTM1L, CMPK1, CNNM2, CNNM4, COA1, COG2, COMMD7, COMT, COX19, CRMP1, CROCC2, CRYBB3, CSTL1, CWH43, CYP8B1, CYTL1, DAO, DBNDD2, DEGS2, DGCR6, DHODH, DHRS1, DIP2A, DISP2, DNAAF3, DNAJC18, DNASE2, DRC4, DTX4, DUSP18, ECI2, EEF1G, ELF1, ELP3, ELP6, EMC8, ENAM, ENTPD8, ENTREP1, EPHB1, EXOC2, EXTL1, FAM76A, FANCG, FAS, FER1L6, FKBP2, FLOT2, FLYWCH1, FN3K, FOXK2, FRA10AC1, GAREM2, GGT1, GIMAP1, GJB4, GNAQ, GNB1, GNPTAB, GOLGA6L4, GPA33, GPER1, GPR157, GPR35, GRID1, GRWD1, GTF2H2C, GUCY2C, H3-3A, H6PD, HAAO, HAGHL, HEPHL1, HHATL, HK1, HOXA7, HOXB2, HRNR, HS3ST6, HSBP1L1, HSPA12A, HSPBAP1, ICOSLG, ID2, IFI27L2, IGFLR1, IGFN1, IL23R, INSYN1, INSYN2A, IPO4, IRAK2, ITGAD, ITM2B, KCNA6, KIAA0513, KIAA1143, KLC1, KLHDC4, KLHDC7A, KLRC1, KRT24, KRT6B, KRT8, LAMP5, LFNG, LHPP, LIAS, LILRB3, LIPM, LPAR1, LRP1, LRRC10B, LRRC37A, LRRC75A, LRRIQ4, LTK, LY6G5C, LY6H, LY6K, LYRM4, LZTR1, MAEA, MAP3K20, MB21D2, MCM4, MDGA1, MEIOB, METRN, METRNL, MGME1, MLST8, MLYCD, MMP8, MPP2, MROH2A, MROH6, MRS2, MTARC1, MTF1, MTHFSD, MUC1, MXD3, MYADML2, MYH13, MYLK4, MYO5C, NAAA, NADSYN1, NANOS1, NAPEPLD, NAPG, NCALD, NFATC2IP, NID1, NIT1, NME5, NME6, NMT1, NOM1, NOS1AP, NPHP4, NPIPA1, NRCAM, NRGN, NRXN2, NT5C, NT5M, NUP43, OMA1, OPN3, OR51E1, OTOF, P2RX6, PAEP, PAMR1, PCDHA4, PGPEP1, PHACTR2, PHYH, PI3, PIERCE1, PILRB, PLD4, PLPP2, POGLUT3, POLR2I, POMC, PPIL3, PRMT2, PROC, PRODH, PROM1, PRPF19, PRPF4, PSMF1, PSMG1, PSMG3, PYGB, QTGAL, RAB17, RAB3D, RALGPS1, RARRES2, RASGRP3, RCHY1, REXO2, RFC4, RGS3, RILPL2, RNF214, RNF223, RNF8, RPL17-C18orf32, RPLP2, RPS18, RPS19, RPS26, RPS28, RRN3, RSRP1, RTEL1, RUVBL2, S100B, SACK1E, SACM1L, SAP18, SARAF, SAT2, SCARB1, SCHIP1, SDC1, SEPTIN8, SERPINB5, SETD4, SEZ6L, SFXN5, SGCD, SH3BP5, SLAMF9, SLC16A4, SLC19A3, SLC24A2, SLC35B4, SLC35D4, SLC37A1, SLC39A13, SLC52A1, SLC5A11, SLC60A2, SLC67A1, SLC68A1, SLC6A7, SLC6A9, SLC9A5, SMARCAL1, SMIM32, SMYD4, SNTG2, SNX4, SOWAHB, SP1, SPAAR, SPATA33, SPATC1, SSBP3, SSTR2, ST6GALNAC2, STMP1, SULT1A4, SULT1C2, SYCE3, TAF1B, TAF1C, TAGLN3, TBC1D23, TBCA, TBX15, TCTN1, TELO2, TEX264, TFIP11, TGS1, TIMM10, TIRAP, TLE5, TMEM171, TMEM218, TMEM45A, TMEM68, TMTC4, TNKS2, TNS2, TNS4, TOM1L2, TOP1MT, TPO, TPRA1, TRAF3, TRIM4, TRIM62, TRPM4, TSTD1, TTC39B, TULP1, U2AF1L4, UACA, UGGT2, UGT1A6, UGT2A3, UPF3A, UPP1, URAD, USP10, UTP25, VAMP1, VSIG2, VSTM4, VWA2, VXN, WASHC2C, WLS, YJEFN3, ZDHHC14, ZDHHC20, ZDHHC7, ZG16, ZNF205, ZNF239, ZNF318, ZNF320, ZNF34, ZNF35, ZNF366, ZNF417, ZNF44, ZNF559, ZNF561, ZNF578, ZNF622, ZNF669, ZNF718, ZNF764, ZSCAN9
